Paper: PMC10261190 (part 1 of 3)
Source: Rummagene, which extracts columns of genes from supplementary tables. Genes are given as human symbols even where the study used another organism, and not in the table's order.

Column: 401_2023_2583_MOESM2_ESM.xlsx-TableS1-Unnamed_1
Caption: Supplementary file 2 (XLSX 1118 kb)
Genes (194): ABI2, ACKR3, ADISSP, AHI1, ALG3, ANKRD34A, AP1AR, APTX, ARL1, ARTN, ATP6V0A2, B4GALT3, BAG6, BBS7, BCL2L13, BHMT2, BLOC1S5, BOD1, BRCA2, BTRC, C11orf68, C12orf76, CALM2, CAPZA2, CDC16, CELSR3, CEP72, CIAO2B, CKB, CLSTN2, CNEP1R1, COA6, COPA, CRACR2A, CREB1, CTTN, DCLK2, DGCR6L, DTYMK, DYDC1, DYDC2, EDN3, ERO1B, ESRRG, ESS2, ESYT1, EYA4, FADS1, FAM117A, FAM78A, FANCF, FASN, FBXO17, FCRLB, G3BP2, GATA5, GCLC, GDAP1, GHR, GNAS, GNPAT, GRP, HES3, HIF1A, IDH1, IGFBP2, IRF2BP2, ITGA11, KANSL2, KCNH3, KIFC1, KNL1, KRT7, LHX1, LYSMD3, LYST, MALSU1, MAP1B, MAPK14, MARS2, MIA2, MMP2, MMP9, MOCS2, MPC1, MRPL30, MRPL39, MTDH, MXI1, MYRF, NAV2, NDFIP1, NEU1, NFATC4, NFIA, NR1D2, NSMF, NUB1, NUP50, OR1B1, OSBPL11, P4HA2, PALD1, PEX19, PEX5, PFDN6, PHLDA2, PHLPP1, PIP4K2A, PLA2G4F, PLD3, PLSCR2, PNPLA6, POLR1H, PPFIA3, PPIL3, PPP1R18, PPT2, PRKG1, PRMT1, PRR19, PRRT3, PSMA1, PSMB2, PSMD7, PTPN12, PTPRS, PUS7, RALA, RASGEF1B, RASGRP2, RBM34, RNF213, RNF220, RPLP2, RPRM, RPRML, RPS21, S1PR1, SAG, SCN4B, SDR16C5, SEC13, SELENOK, SEPSECS, SERHL2, SGPP1, SHKBP1, SLC17A6, SLC25A27, SLC35F5, SLC38A12, SLF1, SMAGP, SMCHD1, SMOC2, SPPL2B, SPRYD3, SREK1, SRP19, SRRM3, SSH1, SSTR2, STX3, STX6, SYTL2, TAF13, TAP2, TECPR1, TENM4, TENT4B, THEMIS2, TIMCC, TMEM121, TMEM184A, TMEM223, TMEM256, TPBG, TSPAN15, TTPA, USP36, USP5, VPS28, VPS52, WDR62, XYLB, ZC2HC1C, ZDHHC14, ZFP36, ZNF250, ZNF501, ZNF671, ZNF703, ZNF831

Column: 401_2023_2583_MOESM2_ESM.xlsx-TableS2-Unnamed_1; 401_2023_2583_MOESM2_ESM.xlsx-TableS3-Unnamed_1
Caption: Supplementary file 2 (XLSX 1118 kb)
Genes (10): CEBPZ, DISP3, ENDOG, IMPA2, KLF12, NFATC1, NUBP2, OTUD4, POMGNT2, ZNF804A

Column: 401_2023_2583_MOESM2_ESM.xlsx-TableS3-Unnamed_4
Caption: Supplementary file 2 (XLSX 1118 kb)
Genes (5): ADCY1, CTDSP2, ICAM5, NEMP1, TMEM168

Column: 401_2023_2583_MOESM2_ESM.xlsx-TableS4-Unnamed_1
Caption: Supplementary file 2 (XLSX 1118 kb)
Genes (1812): AAK1, ABCA7, ABCB5, ABCB8, ABCB9, ABCC8, ABCD4, ABHD18, ABHD6, ABI3BP, ABR, ACAD9, ACADS, ACAP2, ACOXL, ACSL1, ACSL3, ACSL5, ACTN2, ACTR10, ACTR2, ACVR2A, ADAD1, ADAM15, ADAM30, ADAM7, ADAMTS14, ADAMTS16, ADAMTS19, ADAMTS2, ADAMTS9, ADARB2, ADAT1, ADCY1, ADCY2, ADCY5, ADD1, ADGRA1, ADGRA2, ADGRB3, ADGRD1, ADGRV1, ADIPOR2, ADM, ADRA1D, ADRA2A, AEBP2, AFF1, AGAP1, AGBL4, AGL, AGO4, AGPAT4, AGRN, AHCYL2, AHDC1, AHR, AHSG, AIDA, AIMP1, AKAP19, AKIRIN1, AKTIP, ALAS1, ALCAM, ALDH1B1, ALDOA, ALDOB, ALDOC, ALLC, ALPL, ALX4, AMDHD1, AMOTL1, AMPH, AMZ1, ANAPC5, ANKFN1, ANKFY1, ANKH, ANKLE2, ANKRD13A, ANKRD13B, ANKRD27, ANKRD29, ANKRD46, ANKRD52, ANKS1A, ANO6, ANTXR1, AP2S1, APOBEC1, APOL2, APOLD1, ARAP1, AREL1, ARF1, ARF6, ARFRP1, ARHGAP10, ARHGAP15, ARHGAP18, ARHGEF10, ARHGEF4, ARID3A, ARID3C, ARL2, ARLN, ARMC9, ARMH3, ARPC1A, ARRDC4, ARSA, ARSG, ASAH1, ASAP2, ASB8, ASPSCR1, ASRGL1, ASZ1, ATE1, ATF2, ATF6, ATF6B, ATG13, ATG7, ATOH1, ATOH8, ATP11A, ATP2A2, ATP2B4, ATP5MC1, ATP6V0E1, ATP6V1C1, ATP6V1H, ATP8A1, ATP8B2, ATRIP, ATXN7L1, AUTS2, B3GAT1, B4GALNT1, B4GALNT3, B4GALNT4, B4GALT5, B9D2, BAALC, BABAM1, BACE1, BACH1, BAD, BAG6, BANP, BAP1, BARD1, BARHL2, BASP1, BBS2, BBS9, BCAP29, BCAS3, BCCIP, BCKDHB, BCL10, BCL2, BCL3, BCL9, BCO2, BEGAIN, BEND6, BHLHE22, BHLHE41, BLVRA, BMF, BMI1, BMP8A, BMPR1A, BNIP1, BPIFC, BPTF, BRD2, BRD4, BRI3, BRINP2, BRPF3, BTBD3, BTBD9, C10orf105, C12orf43, C17orf67, C1QTNF1, C2, C21orf91, C22orf39, C2CD3, C2CD4C, C2orf42, C3orf70, C4BPA, C4orf50, C6orf47, C7, CAAP1, CACHD1, CACNA1A, CACNA1H, CACNA2D1, CACNG8, CADPS2, CALCA, CALCB, CAMK2B, CAMK2D, CAMK4, CAMLG, CAMSAP1, CAMTA1, CAPN10, CAPN15, CARD11, CASP14, CAST, CASZ1, CAV1, CBLL1, CCAR1, CCDC116, CCDC117, CCDC178, CCDC33, CCDC43, CCDC61, CCDC71, CCDC80, CCHCR1, CCL22, CCL23, CCNA2, CCNC, CCND2, CCND3, CCNI, CCNJ, CD180, CD2AP, CD44, CD55, CD6, CD81, CD82, CD83, CDC14A, CDC25B, CDCA4, CDH7, CDH9, CDK12, CDK2AP1, CDKAL1, CDKL3, CDKN1C, CDX1, CDYL, CEBPZ, CECR2, CELA1, CELSR1, CELSR2, CELSR3, CENPT, CENPV, CEP126, CEP135, CEP41, CEP83, CERS6, CFAP300, CFAP45, CFDP1, CFL2, CGRRF1, CHCHD3, CHD4, CHI3L2, CHL1, CHLSN, CHPF2, CHRM2, CHRNE, CHST11, CHST8, CIBAR1, CIT, CITED2, CLASP1, CLHC1, CLIP4, CLMN, CLMP, CLP1, CLRN1, CLSTN2, CLU, CLYBL, CMIP, CMKLR1, CMSS1, CMTR1, CNDP2, CNGA1, CNGB1, CNNM1, CNNM4, CNOT2, CNOT4, CNTN4, CNTN5, CNTNAP2, CNTNAP4, CNTNAP5, COA6, COBL, COG5, COG6, COL11A1, COL11A2, COL18A1, COL23A1, COL25A1, COL6A5, COPG1, COQ5, COQ8A, CORO1C, CORO2B, COTL1, COX15, COX5B, COX6C, CPA5, CPA6, CPAMD8, CPLANE2, CPNE1, CPNE5, CPTP, CREM, CRIM1, CRIP2, CRMP1, CRTC1, CRYGC, CRYM, CRYZ, CSNK2A1, CSTA, CSTF3, CTCF, CTDSP1, CTNNA2, CTSF, CUL5, CUX1, CUZD1, CWC15, CXCL14, CXCL2, CYB5A, CYB5R4, CYC1, CYGB, CYP1B1, CYP24A1, CYP27C1, CYP2C8, CYP51A1, CYRIA, CYTH3, D2HGDH, DACH1, DACT2, DAPK1, DBNDD2, DBX2, DCAF10, DCAF4, DCAF4L2, DCBLD1, DCHS2, DCLK1, DCLK2, DCP1B, DCPH1, DCTPP1, DCUN1D1, DCXR, DDHD2, DDX19A, DDX24, DDX60L, DECR2, DENND2D, DENND3, DENND6A, DEUP1, DGCR6, DGKG, DGKI, DGKZ, DHH, DHRS1, DHRS4, DHX16, DIABLO, DIP2A, DIP2B, DIP2C, DIPK2A, DIXDC1, DKK3, DLAT, DLC1, DLG1, DLX1, DLX2, DMPK, DMRT3, DNAAF9, DNAH5, DNAH7, DNAH8, DNAH9, DNAI3, DNAJA2, DNAJA3, DNAJB12, DNAJC10, DNAJC12, DNAJC13, DNAJC6, DNAJC9, DNPH1, DOC2B, DOCK1, DOP1B, DPP7, DPYD, DPYS, DRC8, DRD1, DSCAM, DSCC1, DSE, DST, DTD1, DTNB, DTNBP1, DUSP18, DUSP19, DUT, DYNC1I1, DYNC1LI1, DYRK3, EBF2, EBF3, EBPL, ECE2, ECHDC2, EDAR, EDRF1, EEFSEC, EFCAB10, EFCAB12, EFCAB5, EFHD1, EGR1, EHMT1, EID2, EIF2A, EIF2AK3, EIF2S1, EIF3A, EIF4A3, EIF4B, EIF4G2, EIF4H, ELAPOR1, ELAVL3, ELF2, ELMO2, ELMOD1, EMC9, EME1, EMP2, EMP3, EPHA1, EPHA7, EPHB1, EPHB2, EPS15L1, EPS8, ERGIC2, ERLIN2, ESCO2, ESD, ESPNL, ESR1, ESR2, ESRRB, ESRRG, ETNK2, ETS1, ETV5, EVA1A, EVI5, EWSR1, EXD1, EXOC2, EXOC7, EXOSC9, EYA2, EZH1, FABP3, FABP4, FABP5, FADS1, FAM107B, FAM111A, FAM117A, FAM120B, FAM149A, FAM168B, FAM193B, FAM234A, FAM43B, FAM47E, FAM53B, FANCC, FANCG, FARP1, FAT3, FAT4, FBLIM1, FBLN2, FBLN7, FBP1, FBXL15, FBXL7, FBXO15, FBXO21, FBXO42, FBXO9, FCER1G, FCHSD1, FCHSD2, FDFT1, FGF14, FGF17, FGF9, FGFR2, FGFRL1, FHAD1, FHIT, FHOD3, FIGN, FILIP1, FKBP11, FKBP15, FKBP2, FKBP5, FKBPL, FLG2, FLOT1, FMNL1, FMO4, FN1, FN3KRP, FNDC3B, FOLR1, FOXE3, FOXK1, FOXL2NB, FOXO3, FREM1, FREM2, FRMD1, FRMD4B, FRY, FRZB, FSCN1, FSTL4, FTO, FYCO1, FZD10, GAB4, GABPB1, GABRA2, GABRP, GABRR1, GAL3ST3, GALK2, GALNT10, GALNT13, GALNT14, GALNT2, GALNTL6, GALR1, GARIN5A, GATA3, GATAD1, GBE1, GCH1, GCLC, GCSAML, GDF10, GDF15, GFOD2, GFRA2, GGA2, GJB6, GJC1, GLB1L3, GLCCI1, GLI2, GLIPR1, GLS, GLT1D1, GLT8D2, GMDS, GMEB2, GMNN, GMPPB, GMPS, GNA12, GNAL, GNG4, GOLGA3, GPBP1L1, GPLD1, GPR108, GPR132, GPR155, GPR160, GPR37, GPR39, GPR6, GPRC5B, GPRIN3, GPSM3, GRAMD1C, GRB2, GRIN3A, GRM5, GRM6, GRM7, GSG1, GSTCD, GSTM2, GSTM3, GSTO2, GTF3C1, GTF3C5, GUCY2D, GYPC, H2AC11, H2AC25, H2AC6, H3-3B, HAND1, HAPSTR1, HAS3, HCAR2, HCFC2, HDAC7, HEATR5B, HEBP2, HECTD1, HECW2, HEPN1, HERC4, HERPUD2, HIBADH, HIBCH, HIPK2, HIRIP3, HK2, HLA-DRB1, HLA-E, HLF, HLX, HMBOX1, HMGA2, HMGXB3, HNF4G, HOMER1, HOXA7, HOXB3, HOXB4, HOXD8, HOXD9, HPS1, HPS4, HPSE2, HS3ST2, HS3ST4, HSD17B11, HSD17B14, HSPB1, HSPB7, HTRA1, IARS2, ICA1L, IER2, IFT140, IFT22, IFT54, IGF1R, IGSF11, IGSF22, IL12RB1, IL21, IL27RA, IL37, IMPA2, IMPDH2, INA, INAVA, INHBC, INPP4A, INPP5B, INPP5F, INSIG1, INSM2, INTS4, INTS5, INTS6, IQCH, IQUB, IRX1, ISM1, ITGA8, ITGB2, ITGB6, ITGB8, ITM2B, ITPR2, IVD, JAG2, JAKMIP3, JAML, JPH1, KANSL1L, KAT6B, KAT8, KATNAL1, KATNB1, KBTBD11, KBTBD2, KBTBD8, KCNA3, KCNA4, KCNAB1, KCND2, KCNG3, KCNH1, KCNH2, KCNH3, KCNIP1, KCNJ12, KCNK1, KCNMA1, KCNN3, KCNQ1, KCNQ2, KCNS2, KCTD10, KCTD8, KDM2B, KDM4A, KDM5A, KDM5B, KHDC4, KHDRBS2, KIAA0040, KIDINS220, KIF23, KIF26A, KIF26B, KIF27, KIFC1, KLF13, KLF14, KLF3, KLF5, KLHDC8A, KLHDC8B, KLHL1, KLHL21, KLHL24, KLHL36, KMO, KMT5B, KMT5C, KPNA1, KPNA2, KPNA4, KRABD5, KRT74, KY, LAMA1, LAMA5, LAMC2, LAMTOR4, LAMTOR5, LASP1, LATS1, LCA5L, LCE1C, LCLAT1, LCOR, LEAP2, LENG1, LFNG, LGALS2, LGI2, LHX5, LHX8, LIMCH1, LIN7A, LIPG, LIPH, LMO3, LMTK2, LMX1B, LNP1, LNPK, LONRF1, LPAR3, LPP, LRATD1, LRBA, LRIF1, LRIG3, LRP1, LRP1B, LRRC23, LRRC27, LRRC36, LRRC3B, LRRC42, LRRC47, LRRC4B, LRRC4C, LRRC66, LRRFIP1, LSM12, LSM5, LUZP1, LY6H, LY96, LYPD3, LYRM2, LZTFL1, M1AP, MAB21L2, MACF1, MAD1L1, MAEA, MAGI1, MAGI2, MAGI3, MAL2, MAML3, MAN2A1, MANBA, MAP2K4, MAP3K20, MAP3K8, MAPDA, MAPK14, MAPK8IP3, MAPT, MATCAP2, MAX, MBD2, MBD3, MBLAC1, MBNL1, MC3R, MC4R, MCF2L, MCF2L2, MCM5, MCM6, MCM7, MCTP2, MDGA2, ME3, MEAF6, MECR, MED11, MED12L, MED13L, MED18, MEGF6, MEIS2, MEN1, MESD, METAP1D, MFAP3, MFSD12, MFSD2B, MGRN1, MICAL2, MICU2, MIEN1, MINPP1, MIS18BP1, MISO1, MLLT3, MLXIPL, MMAA, MMP11, MMP15, MMP25, MNX1, MOCS1, MON2, MPDZ, MPHOSPH8, MPPED2, MPZ, MRNIP, MRPL52, MRPS18A, MRPS28, MSH5, MSI1, MSRA, MSRB3, MSS51, MSX2, MTCL2, MTDH, MTERF1, MTERF3, MTFP1, MTHFD2L, MTHFSD, MTLN, MTMR3, MTNR1B, MUL1, MYB, MYCBP, MYCBPAP, MYEOV, MYH10, MYH15, MYLK4, MYNN, MYO10, MYO1D, MYOM1, MYOM2, N4BP1, N4BP2L1, NAA15, NAA16, NAALADL2, NAB2, NANS, NAP1L4, NAPB, NARS2, NAT16, NATD1, NAV1, NAV2, NAXD, NBEA, NBL1, NCAPG2, NCEH1, NCKAP5, NCOA2, NCOA4, NCOA5, NCOA6, NEB, NECAP1, NEDD4, NEDD9, NEFL, NEK11, NELL1, NEO1, NETO2, NEU2, NF1, NFAT5, NFATC1, NFE2L1, NFIC, NFIX, NFXL1, NFYA, NHLRC1, NHSL1, NINJ2, NIPA1, NKAIN2, NKAIN3, NKD1, NKX2-3, NKX6-2, NMNAT2, NMT1, NMU, NOB1, NOD1, NOP2, NOP56, NPAS2, NPAS3, NPHP4, NPM3, NPPA, NR1D2, NR1H2, NR2F2, NR6A1, NRCAM, NRG1, NRP1, NRXN2, NSL1, NT5C, NT5DC1, NTM, NTN1, NTRK1, NUDT18, NUDT5, NUP107, NUP37, NUP85, NWD2, NXPE3, OARD1, OLFM2, OLFM4, ONECUT2, ONECUT3, OPA3, OPCML, OR1N1, OR1S1, OR2B11, OR2H1, OR2T1, OR4K1, OR4K2, ORC3, ORC5, OS9, OSBPL11, OSBPL2, OSBPL3, OSTN, OTUD4, OXR1, P2RX7, P3H1, P3H2, PABPN1, PACRG, PACRGL, PAFAH1B2, PALLD, PAOX, PAPOLB, PAPOLG, PAQR6, PARD3B, PARK7, PARS2, PARVA, PAX1, PAX9, PBX1, PBXIP1, PCBD2, PCDH7, PCDHAC2, PCDHB2, PCDHGA4, PCMT1, PCNX2, PDCD2, PDCL2, PDE10A, PDE12, PDE1A, PDE4DIP, PDGFD, PDXK, PDZRN3, PDZRN4, PEAK1, PELI3, PELP1, PEMT, PEPD, PEX14, PFAS, PGCKA1, PGM1, PGS1, PHACTR2, PHACTR4, PHF19, PHF20L1, PHLDB3, PHTF2, PIDD1, PIEZO2, PIF1, PIGB, PIGQ, PINK1, PKD1L1, PKIA, PKN2, PLA2G6, PLA2G7, PLAC8L1, PLAC9, PLCG2, PLCH1, PLCXD3, PLEC, PLEK, PLEKHA4, PLEKHA6, PLEKHF1, PLEKHG7, PLEKHH1, PLEKHH3, PLK2, PLLP, PLPP4, PLXNA2, PLXNA4, PLXNC1, PMFBP1, PMP2, POC1B, PODN, POGZ, POLD3, POLE4, POLR2B, POLR2E, POLR3C, POM121L2, POU2AF2, POU4F1, PPM1A, PPM1H, PPM1J, PPM1L, PPP1R10, PPP1R9B, PPP2CA, PPP2R2D, PPP2R5D, PPP2R5E, PPP4R1, PPT2, PPTC7, PRCC, PRDM16, PRDM2, PRDX3, PREPL, PRKAA2, PRKAG2, PRKAR1B, PRKAR2B, PRKCG, PRKN, PRMT1, PRMT7, PRMT8, PROC, PROS1, PRPF19, PRPF38B, PRR15, PRR7, PRRT1, PRRT4, PRSS8, PRTG, PRTN3, PRXL2A, PRXL2B, PSMA6, PSMB5, PSMC1, PSMC5, PSMD7, PSMD9, PSMG1, PTCH1, PTCHD4, PTCRA, PTF1A, PTGES3, PTGFRN, PTGS2, PTPN12, PTPN14, PTPRK, PTPRN, PTPRN2, PTS, PVR, PXT1, QRICH2, QTGAL, R3HDM1, RAB11B, RAB11FIP1, RAB18, RAB22A, RAB32, RAB36, RAB3IL1, RAB6A, RALGAPA2, RAP1GAP, RAP1GDS1, RAPGEF6, RAPGEFL1, RASA3, RASGRF1, RASSF5, RASSF8, RAVER2, RBCK1, RBFOX1, RBM43, RBM44, RBM45, RBM47, RBP2, RBPMS2, RCC1L, RCOR2, REEP3, RESF1, REST, REX1BD, RFC5, RFLNA, RFTN1, RGL3, RGS12, RGS20, RGS7, RGS7BP, RGS9, RHOB, RHOV, RIF1, RIMBP2, RIMS1, RIMS2, RIPOR2, RLF, RMDN2, RMDN3, RMND5A, RNASEH2C, RNASEK, RNASET2, RNF122, RNF150, RNF175, RNF182, RNF2, RNF220, RNF26, RNF4, RNF8, RNH1, ROBO1, RORA, RPA2, RPA3, RPH3AL, RPIA, RPL17, RPL32, RPL34, RPL7L1, RPN1, RPS15A, RPS3A, RPS6KA2, RPS6KC1, RPTOR, RRAGA, RSPH3, RSPH4A, RSPRY1, RUFY1, RUFY3, SACK1C, SALL1, SAMD10, SAMD4A, SAMD4B, SAMTOR, SAXO6, SCAMP1, SCN3B, SCN4B, SCNN1A, SCP2, SCRIB, SCRT2, SCYL1, SDC2, SDCBP2, SDHC, SEC14L1, SEC22A, SEMA6D, SEPSECS, SERAC1, SERINC3, SERPINB5, SERPINE2, SERTM1, SETD1B, SETDB2, SFRP2, SFSWAP, SFXN4, SGCE, SGK1, SH2D4B, SH3GL2, SH3GLB1, SH3PXD2A, SH3RF1, SHB, SHISA3, SHISA6, SHOC2, SHQ1, SIAH3, SIM1, SIN3A, SIPA1, SIPA1L3, SIRAL1, SKIDA1, SLC10A7, SLC12A7, SLC15A1, SLC16A9, SLC17A8, SLC22A15, SLC22A4, SLC22A9, SLC24A4, SLC25A13, SLC25A2, SLC25A33, SLC25A44, SLC26A5, SLC27A1, SLC35A1, SLC35D4, SLC35F2, SLC35G1, SLC38A2, SLC39A1, SLC39A12, SLC39A14, SLC39A4, SLC43A1, SLC44A4, SLC49A3, SLC49A4, SLC4A4, SLC5A10, SLC60A2, SLC6A2, SLC7A14, SLC7A5, SLC7A6, SLC9B2, SLC9D1, SLFN12, SLFN12L, SLITRK3, SLTM, SLX4, SMC5, SMCO1, SMIM24, SMIM3, SMIM43, SMIM8, SMUG1, SNCAIP, SNRPC, SNTG1, SNTG2, SNX25, SNX9, SOCS5, SORBS3, SORCS2, SORD, SORL1, SOS1, SOX11, SOX13, SP5, SPART, SPAST, SPATA13, SPATA2, SPATA32, SPATA6L, SPATS2L, SPDL1, SPEF2, SPICE1, SPINT2, SPIRE2, SPOCK3, SPPL2A, SPRED2, SPRING1, SPRY1, SPRYD7, SPTAN1, SPTBN1, SPTLC2, SQSTM1, SRD5A2, SRSF1, SRSF5, SSB, SSH2, SSR2, ST3GAL1, ST3GAL5, ST6GALNAC4, ST6GALNAC5, ST8SIA4, STAC, STAMBP, STAU1, STIM1, STK3, STK36, STOML2, STRN, STT3A, STX8, SUPT3H, SUSD4, SUSD5, SVOPL, SYCE3, SYNCRIP, SYNE1, SYNGR3, SYNPO, SYNPR, SYNRG, SYT15, SYT3, SYT9, SZT2, TAAR5, TAB2, TACC1, TACC2, TACR2, TADA2B, TAF2, TAF5, TAF9, TAFA5, TAGAP, TANC1, TAOK3, TAP1, TAP2, TBC1D12, TBC1D4, TBC1D7, TBCD, TBPL1, TBR1, TBX20, TBX6, TCAF1, TCERG1L, TCF15, TCN2, TCP11L2, TECPR1, TECTA, TEK, TEKT1, TEKTL1, TENM4, TENT4A, TERF1, TES, TESC, TET1, TFAP2C, TFAP2D, TFB1M, TFEC, TFPI, TFRC, TGFA, TGOLN2, THADA, THBS2, THBS4, THNSL1, THRB, THSD4, TIAM1, TIAM2, TICRR, TIMELESS, TIMMDC1, TIPE3, TIPRL, TIRAP, TJP2, TKFC, TLE2, TLK1, TLNRD1, TLX3, TM4SF19, TM7SF3, TMBIM1, TMEM106C, TMEM128, TMEM132A, TMEM132D, TMEM132E, TMEM150A, TMEM154, TMEM160, TMEM163, TMEM167B, TMEM218, TMEM219, TMEM240, TMEM25, TMEM37, TMEM39A, TMEM39B, TMEM45B, TMEM52, TMEM53, TMEM63B, TMEM65, TMEM74, TMEM87B, TMTC1, TMX2, TNFRSF18, TNFRSF19, TNFRSF8, TNFSF11, TNIP3, TNK1, TNRC18, TNXB, TOMM20, TOPAZ1, TOPORS, TOR1AIP1, TOR2A, TOX, TP73, TPD52L1, TPH1, TPK1, TPP1, TPP2, TPPP, TRAF3IP2, TRAPPC12, TRAPPC9, TREML4, TRH, TRIB1, TRIM10, TRIM24, TRIM26, TRIM27, TRIM39, TRIM40, TRIM44, TRIM5, TRIM71, TRIM8, TRMT1L, TRMT2A, TROAP, TRPC3, TRPC4, TRPM1, TRUB1, TSBP1, TSC22D4, TSEN15, TSGA13, TSLIG3A, TSLP, TSPAN10, TSPAN17, TSPAN19, TSPEAR, TSPYL5, TTC29, TTLL7, TUB, TUBA1A, TUBA1B, TUBA1C, TUBB2B, TUBGCP4, TULP2, TWF2, TWSG1, TXNDC11, TXNDC15, TXNL4B, TYRO3, U2AF1, UBD, UBE2E2, UBE2F, UBE2G1, UBE2R2, UBE3C, UBFD1, UBLCP1, UBR4, UBTF, UBXN2B, UCP2, UEVLD, UFC1, UFD1, UGDH, UHMK1, UNC5D, UPK3A, UQCR10, URGCP, USP14, USP15, USP24, USP33, USP38, USP42, USP45, USP49, USP6NL, UTP15, UTRN, VAMP3, VANGL1, VARS2, VAV2, VDAC3, VENTX, VEPH1, VHL, VILL, VOPP1, VPS13D, VPS41, VPS52, VPS53, VPS54, VRK1, VSTM2A, VSTM5, VSX1, WAPL, WASF2, WBP1L, WDR17, WDR37, WDR45B, WDR53, WDR59, WDR75, WDR87, WDR93, WFDC3, WIPF1, WIPI2, WNK4, WNT5A, WRNIP1, WWOX, XDH, XPO1, XPO4, XPO5, XYLB, YEATS2, YPEL1, YPEL3, YTHDC2, ZBED3, ZBTB11, ZBTB16, ZBTB3, ZBTB40, ZBTB8B, ZBTB9, ZC2HC1B, ZEB1, ZFAND3, ZFHX4, ZFP1, ZFP14, ZFPM1, ZFPM2, ZFTA, ZFYVE1, ZMIZ2, ZMYM6, ZNF12, ZNF121, ZNF134, ZNF143, ZNF17, ZNF175, ZNF202, ZNF224, ZNF225, ZNF235, ZNF263, ZNF311, ZNF322, ZNF334, ZNF335, ZNF34, ZNF347, ZNF362, ZNF37A, ZNF382, ZNF429, ZNF438, ZNF441, ZNF454, ZNF462, ZNF485, ZNF511, ZNF514, ZNF516, ZNF518B, ZNF543, ZNF557, ZNF563, ZNF569, ZNF573, ZNF599, ZNF629, ZNF665, ZNF697, ZNF772, ZNF789, ZNF790, ZNF793, ZNF829, ZNF839, ZNF862, ZNHIT3, ZNHIT6, ZNRF3, ZSCAN18, ZSCAN30, ZSCAN31, ZSCAN9, ZUP1, ZZEF1
